Paper: PMC11106242
Gene lists read by software from the paper's tables and supplementary files (Rummagene). Names were converted to human gene symbols, whatever the organism studied; row order is not kept.

Column: 41467_2024_48549_MOESM1_ESM.pdf-14-Gene_Symbol
Genes (36): ABCG8, AIP, BBS10, BMPR1A, BRAT1, BRCA2, CACNB2, CBS, CDKN1B, CFAP418, CLN5, CTNS, DKC1, DNAI1, EARS2, FBN1, FGD4, FH, FHL1, FKTN, GLE1, GNRHR, GUSB, HNRNPA1, HYCC1, IDUA, IFT74, IRF2BP2, KCTD7, KIRREL3, MCL1, MEN1, MSH2, MSMO1, NR4A2, PALB2

Column: 41467_2024_48549_MOESM1_ESM.pdf-14-Gene_Symbol_1
Genes (16): PALB2, PLEKHG5, PMS2, PRICKLE1, SDHB, SIK1, SMAD3, SMAD4, SP110, TGFBI, THRB, TIMM8A, TSC2, TXNRD2, VCL, VHL
